Source: Rummagene, which extracts columns of genes from supplementary tables. Genes are given as human symbols even where the study used another organism, and not in the table's order.

Genes (22): ALDOA, C22orf42, CST3, EIF4A1, EPS8, FGFBP1, FLNA, FLNB, GNG12, HSP90AA1, HSPA8, HSPG2, KLK10, KLK6, LAMC2, LOXL4, PCDH1, PLAT, PLEC, RARRES1, ST14, TKT
Column: ja2c07378.nxml--gene
Caption: feedback loop,32 providing further validation for both bABP 17 (IMP-2352) and the N-terminomic workflow (**Tables 2**)  Putative KLK6 Substrates and Cleavage Sites Identified in the HUNTER Analysis of Capan-2 Conditioned MediaaACT/POTEALDOAC22orf42CST3EIF4A1EPS8FGFBP1FLNAFLNBGNG12HSP90AHSPA 1A/1B/6HSPA8HSPG2KLK10KLK6LAMC2LOXL4NME 1/2PCDH1PLATPLECRARRES1ST14TKT

Paper: PMC9756341
